Source: Rummagene, which extracts columns of genes from supplementary tables. Genes are given as human symbols even where the study used another organism, and not in the table's order.

Genes (9): AHRR CNTNAP2 ZDHHC14 CYP1A1 GFI1 DSCAML1 TMEM200C OR4K2 MYO1G
Column: 41380_2023_Article_2331.nxml-Table_2-Nearest_gene

Genes (167): MYF5 NPAP1 KCNJ9 CLMP ENPEP PDE4D DEFB116 HOXA2 B3GAT2 DIRAS3 PRAME DRC5 VWCE SYT10 AKAP7 CACNG7 TRAF3IP2 DDB2 HOXA6 CELSR3 KSR2 SLC7A11 HEPACAM2 ADCY8 MYH14 FAM24A TMEM200C SLC39A3 MYO1G OVCH2 OR11H6 KCNV1 NPAS4 GATA4 CKM UNC80 MYF6 MUC6 IL36B CHST5 NAGPA IL9 PGR DCHS2 UTF1 RESP18 CLDN14 ESM1 UBE4A PCSK2 PKNOX2 CYP1A2 PRSS23 AMER2 ROBO3 SLC5A8 CPEB1 DIO2 BICDL2 PCP2 TMEM196 RGMB SUN5 MAL2 CACNA1C HOXA5 TSPAN31 KLK6 GRIN1 TACR1 ZNF287 TACC2 VIPR2 PTPRN2 SPATA31H1 CAPSL ADAMTS8 CCK GNAS OR1A2 OPCML IHO1 OR4A15 RPS6KA4 SFN ATP9A PTHLH OR1B1 SLC13A4 MKRN3 SPATA18 FIS1 OR13F1 ACTL6B GLS2 LRRC32 NNT FAM184B APC2 FBXL5 OR4K2 UTP11 OR10J5 PGS1 OR51Q1 MTNR1B TSSK6 MUC4 CDO1 CILP2 AP3B2 ZIC4 IL7 PABPC3 AHRR PLBD1 CNTNAP2 NRXN1 COL6A6 DISP3 GRID1 GRM8 CYP1A1 PKLR MCCC1 PLEKHG4 EXOC2 STMN2 CYP4Z1 ERF PRMT2 PSMA8 GREM2 PRR16 PCSK9 HSBP1 PLA2G2F GSG1 DSCAML1 CSNK1A1L C1R ZSCAN1 SCGB1D4 FBXL18 SCNN1G GALNT2 CBLN2 GFI1 NLRP14 DEFB118 ZDHHC14 PRSS22 ABR GRM1 OR10H3 ZNF599 MARK1 SBSPON MOGAT3 ROPN1 CDK6 GORASP2 PRDM9 DMRT2 SDC2 TDRD9 NDST4
Column: 41380_2023_2331_MOESM2_ESM.xlsx-Table_3-Unnamed_9

Genes (190): GORASP2 ADCY8 PCSK9 PRR16 GRM8 ESM1 ATP9A YBX2 TSPAN31 TMEM200C CLDN6 DISP3 MARK1 VIPR2 PRMT2 SPATA18 SMAD3 TSSK6 MYO1G STX2 NDST4 COL6A6 GFI1 CLDN14 LLGL2 PDE4D RND1 OR13F1 PLCE1 APC2 PKLR EBF3 GLS2 SDC2 ROPN1 GET3 PRSS22 SCGB1D4 CHST5 DIRAS3 MSX2 SCP2D1 CYP4Z1 GRIK1 CELSR3 CACNG7 PTHLH PSMA8 TRAF3IP2 LRIT2 SLC39A3 CEP41 ZNF232 PLBD1 GRIN1 CTHRC1 SBSPON IL9 MKRN3 CSN3 PLEKHG4 OR51Q1 MAL2 METTL26 PABPC3 PTPRN2 PCSK2 GREM2 TACR1 IGF1R DEFB116 MACROD1 SUMF1 SLC13A4 CEACAM18 DCHS2 PCP2 CKM MUC6 ADAMTS8 UBE2V1 SHANK1 FIBIN GATA4 OPTC NLRP14 B3GAT2 MYH14 GNAS NPAP1 TACC2 DMRT2 OTOF GRN ROBO3 CDO1 MTNR1B PRAME OR2L13 OR11H6 CYP1A1 PTGER1 ZSCAN1 BRINP3 ZNF287 MEX3A VASH2 AKAP7 STMN2 DDB2 ZIC4 LRRC32 NNT AP3B2 IHO1 KCNJ9 OR4L1 FAM184B KCNV1 ABR UBE4A EXOC2 PGS1 KLK6 HOXA5 SYT10 MYF5 AHRR RPS6KA4 IL36B OPCML FAM24A MUC4 CAPSL FIS1 GRM1 HOXA2 SUN5 KCNN1 ARL8B OR10J5 CNTNAP2 EGFR DNM1 NRG1 ZNF107 UTP11 FBXL18 ACTL6B SPATA31H1 SLC7A11 OR4K2 KSR2 SCNN1G IGF2BP1 WNT16 BICDL2 C1R SLC5A8 UNC80 MCCC1 TMEM196 HSBP1 CYP1A2 TDRD9 UTF1 NPAS4 RESP18 AMER2 GPR62 HEPACAM2 PKNOX2 IL22RA2 DRC5 DSCAML1 FBXL5 CSNK1A1L VWCE HTR1D OR1A2 PLA2G2F CACNA1C MPDU1 OR10H3 CLMP ERF GNG12 DEFB125 SLC25A2 DIO2
Column: 41380_2023_2331_MOESM2_ESM.xlsx-Table_6-Unnamed_8

Genes (28): PLBD1 MYO1G DEFB116 MUC6 LRRC32 IHO1 PRDM9 DEFB118 VIPR2 AHRR MUC4 CHST5 UTP11 C1R HOXA2 OR10J5 RPS6KA4 GFI1 PSMA8 TSSK6 GATA4 STMN2 MKRN3 AKAP7 HOXA6 HOXA5 TDRD9 EXOC2
Column: 41380_2023_2331_MOESM2_ESM.xlsx-Table_7-Unnamed_8

Genes (27): TP53TG3F EXOC3 FASTKD1 PSMA8 ZNF77 MKRN3 GATAD2A AKAP7 ALMS1 ZNF33A ADAT1 INPP5B DDX52 DIPK1A MUC20 FDFT1 HOXA1 FHL3 EXOC2 TDRD9 PTPRN2 GFI1 GLYATL2 FCER1A GM2A QRICH1 WDR6
Column: 41380_2023_2331_MOESM2_ESM.xlsx-Table_7-Unnamed_13

Paper: PMC11116099
